Source: Rummagene, which extracts columns of genes from supplementary tables. Genes are given as human symbols even where the study used another organism, and not in the table's order.

Genes (7): ARID1A BRCA2 MTOR NOTCH1 NOTCH2 PMS2 TP53
Column: MGG3-12-e70020-s001.xlsx-supplementary_output_ann_tsv-Gene_symbol

Paper: PMC11462301
